Paper: PMC5035993 (part 2 of 2)
Gene lists read by software from the paper's tables and supplementary files (Rummagene). Names were converted to human gene symbols, whatever the organism studied; row order is not kept.

Column: srep34081-s4.xls-InPNI_v_cSCCHN_TTest_MTC-ILMN_Gene
Caption: Supplementary Table S4
Genes (1886): MAN2A2, AGAP1, IFNGR2, LAPTM4A, EIF4A1, P2RY14, ID1, PDE7A, B3GAT3, RPL34, FIZ1, DHRS4, THUMPD2, DUSP7, ATG9A, WRNIP1, STX6, GCNT1, ZNF627, SOCS5, SERF2, DAZAP1, ITPKB, FARSB, STIP1, BRWD1, ULK2, NUDT5, NDRG2, SAFB, REV1, PMP22, MTO1, SLC36A1, PCBP1, CFAP36, CENPP, EIF2AK1, STRN, SFN, RNF166, CSRNP1, DCUN1D5, KSR1, HEPHL1, ALKBH8, TSG101, CDK5RAP3, BABAM2, ATP6V1D, RPUSD4, ARID4A, ZNF432, ADIPOR2, MMP9, LYAR, PIGT, HSBP1, TRIM13, CLCNKA, PDIA4, CPSF6, ADA, CSNK2B, ILF2, SKIC3, ZNF267, PHF2, RHPN2, AZI2, TMEM255B, GALK1, ZNF175, MRPL35, ZNF529, RBM10, GEMIN6, NRIP1, PCDH9, PCYOX1, SLC43A3, ATP6V1F, SLC39A3, PRDX4, NME2, PTK7, NLK, CLSTN1, PGM2, SPECC1L, TRIM34, UNC50, TRAPPC5, NCK1, NPNT, SAP130, GPC1, DGUOK, CBFA2T3, BCL9, ZNF808, DBN1, ACBD7, AKIRIN2, STX3, DHX30, SLC67A1, SRSF8, TMSB10, GPATCH11, NCAPH2, ZFP90, ATRN, TFB1M, ENTPD5, SYNRG, SAT2, SUDS3, UPF1, NCOA3, PGAP1, PREPL, NADSYN1, DNAJA2, FAM13B, BNC2, SIL1, FBXW4, SLC2A10, PRDX5, OAZ2, FBXO11, KHDC1L, MICAL1, NELFB, CAPNS1, PGLS, ZC3H14, C1RL, ZSWIM7, TPBG, PAK1IP1, SEMA6B, TUT1, NONO, P2RY13, ZNF397, GNG5, MRPL36, ARL4D, PODNL1, PDE6D, DCAF5, RRM2B, ZYX, MAF, IFNGR1, ARHGAP33, MRM2, NCSTN, ACTR1A, NSD1, NECTIN1, SLC68A1, SNRNP48, HOMER3, MORF4L1, IRF2BP2, SHKBP1, CNOT2, TCEAL7, CFAP251, TPRA1, PRKX, RGS1, DENND2C, DNMT1, IFI30, GLUD1, SPECC1, RIF1, SYNC, ACSS1, RHOJ, SLF1, ATG5, PDZRN3, TMEM127, MYO1G, RUFY3, ZNF557, CNTRL, NF2, NIN, ZNF2, NIPSNAP3B, FXYD5, ABTB1, MTMR14, SBK1, ATP8A1, PTDSS1, BIRC5, RAB23, FAU, PDCD10, CERT1, SLC15A4, ITGB1BP2, AKR1B15, CHMP4A, ZFP37, HMGB1, HK1, SRRM2, TCERG1, LMNA, COPB1, DUSP11, SEC23B, PCDHGC3, GCC2, PKN2, IQCN, ZNF275, PCSK1, GAPDH, CD24, RARA, SENP6, ZNF326, ZNF713, PNKD, NDUFB11, ANKRD52, SF3B5, ZNF821, PPP1R10, EIF5A, P3H4, B3GNT4, NR2F2, LMO4, ATP6V0B, RB1CC1, THOC6, CERS2, HMMR, NXT1, FAM171B, FGFR1, AURKB, ZNF197, SDHC, DHX16, SET, ISY1, ARPC2, DHTKD1, ARF4, ISCA1, BYSL, LARP4B, AOAH, HACD4, COMMD5, SASH3, KCNMA1, PLOD1, HSD11B1L, NT5DC2, ZFP91, ICAM2, THAP11, COMMD7, ARL6IP4, PDRG1, ZDHHC18, ENSA, ELAPOR2, ECE1, SUMF2, MKKS, RBM41, CD58, STK36, TIMM9, NEURL1B, TMED2, PMFBP1, SPPL2B, PRPF31, PGF, CYFIP1, ZNF141, ANKZF1, CCAR2, FITM1, ARMCX6, RAB11FIP3, TLK1, UBE2G1, TRMT61A, GRK5, EIF4A3, GRHL1, NFYC, ZNF85, CLDN14, RUNX2, ASIC1, RSPRY1, FARSA, HEXB, MVP, ECI1, ATP6V1E1, IMPDH2, NDUFB3, WDR46, RAP1B, SAP30, HHEX, TOMM6, RAD21, ZNF574, OSTM1, MTX2, THOP1, UBALD1, MAFF, TUFT1, RERE, BMP4, TMEM175, DCTN1, ZDHHC12, SLC28A3, CEP350, NME1, ANKRD36, UNC45A, MVK, NOC4L, SV2A, THAP2, CRIM1, CUEDC1, PLPP1, YWHAG, EDF1, EAF2, SLC12A2, AKR1B10, AGO4, TERF1, PHIP, COG4, PLA2G4A, FASTKD5, SDHAF1, NBL1, LAGE3, CCT7, ACAD10, UROD, SUPT16H, PRR5, TMEM11, CUL1, ALDOA, TRIP12, NSUN6, BTBD2, ARCN1, ING3, ZNF3, NPLOC4, STXBP2, SLC45A4, CEP250, PDGFB, ATR, FBXW5, SLC35F5, CCNDBP1, APOL4, TMSB15A, CLPTM1L, PACS1, ATMIN, ECD, GNG11, DENND2A, FAM156A, FCSK, FASTKD4, RAD17, PRAMEF7, ASF1B, TBX3, NUP133, ARL6IP5, NDUFA2, UBXN1, PWP2, PEX1, ENTR1, EPHA4, HNRNPD, MICALL2, PKM, OGT, XPOT, SEC14L1, ZNF106, RSRC2, RAB4B, ZBTB48, HSD17B10, TMEM141, GAR1, WTAP, CCNY, YRDC, RPS9, TFF3, PMF1, NELFCD, NDUFB7, UBA1, SEC16A, CERCAM, POLR3A, GRK3, SUPT5H, SRGAP1, KANSL1, WASHC3, PROM2, KCNT2, KCTD6, IER5L, ZNF418, SPINT2, P2RX6, ZNF354A, MCTS1, ELK4, MAP4, IRX5, NAA30, RAB31, SEH1L, TLCD3B, FBXO9, USP21, ITCH, DUSP19, NECAP2, PLAU, ANKRD10, CDK12, ZBTB9, GTF2F1, ALKBH5, SFT2D1, EZR, ARHGAP1, RBM25, UBE2D3, BIRC6, SOCS1, TAS1R1, CHCHD5, LDAF1, BCAS3, REPS2, NUP188, CRYBG2, DNASE1, EVL, ALS2CL, ZNF428, ATOX1, BAG1, DGKE, SAMD4B, DCP1B, TRIB1, SRSF5, AKIRIN1, PTPN12, GNAI1, BANF1, PTPRU, ZNF708, RAC1, CISD2, RHEB, SELENOS, TSSC4, BMPR1A, LMBRD1, EDIL3, ANXA11, RPL10A, WDR12, IL13RA1, H2AZ1, SH3KBP1, ZNF444, BSG, WDR97, SDC1, OCIAD2, IQGAP1, EWSR1, HPS1, HAT1, BIVM, IDH3G, SLC10A3, EPS8L1, MACF1, PPM1A, STOM, CRCP, ATP13A4, PLN, TIPRL, XPNPEP3, MRPL14, MYBBP1A, AMPH, RNF26, ZNF787, RILPL1, TRIM17, ARL2BP, ZNF823, TMEM170A, FHIP1B, PMM2, APOE, ODAD3, RPS14, ELOVL6, LMTK3, DFFB, CDH3, DDHD2, GLA, TMEM147, TTPAL, TAB2, CMTM4, ZNF561, TERF2IP, ADCY6, ZNF830, COPS5, RWDD1, PHF6, GRB14, FLNB, ZNF407, PDP1, SLC44A4, ZNF491, EPS8L2, DDX54, TBC1D7, MCFD2, PBLD, WDR33, ACAP2, ZBTB1, LIN37, METRNL, SLC25A16, DHX15, MAP3K4, GOLGA4, DAB2, MCM7, EBAG9, MEI1, PIGH, ACP2, SRSF7, FNDC3B, NR3C2, ZER1, LCOR, BNC1, DGCR8, KATNIP, ARID1A, PPP2R2B, EXT2, LAMTOR2, NAA40, POGK, PHYH, KCNG1, SLC35B2, DESI1, ATP6V1H, DEF8, ACAP3, DNM2, PSIP1, FADD, BASP1, PTOV1, MAD2L2, FBXO22, GLCE, NAP1L3, TRAP1, FAHD2A, NUDT22, SGMS1, ANXA2, CA11, N4BP2L2, MPRIP, MFAP1, PBX2, ARHGEF19, BMS1, RGS12, LRP3, SLC50A1, S100A16, TTLL4, SLC22A23, BLCAP, RUFY2, PSMB4, PRKCI, TAF9, RHOB, CILK1, PJA2, SERTAD1, TIGD5, DMAC2, CTDSP2, CHAC1, RAI2, NFATC2IP, MCRIP1, TBC1D15, EID2B, CFLAR, ENOPH1, NOVA1, MRRF, SREK1, MAFB, RTL6, ULBP2, MAPK14, GPR68, GON4L, PALM2AKAP2, STAC3, HDAC11, DPAGT1, TRIM73, SCD, CHPF2, CPEB3, JARID2, CRLF3, PUDP, GYG1, ERGIC3, XRCC6, PLA2G4E, MDM2, UBA7, MATR3, TOM1L2, KDM5B, ZNF282, ZNHIT3, TMEM208, FAM107B, MBTD1, MMP16, LAPTM5, ALG13, AASS, ATXN3, CAMTA1, ZNF74, ANKRD13D, SNX17, CD47, INTS10, PEX26, DCAF10, IGFALS, VPS26C, UBR2, MRPS18C, MAP3K11, OTOF, WFDC13, SPATS2, RECK, FOXP1, COX7B, CAPN7, PHF12, CREB3L2, TNFRSF1A, CD8A, GOPC, FZD1, CCDC82, NHP2, ABHD17A, TRAPPC12, TXLNA, GPN1, RIMBP2, UXT, PRH1, CHAMP1, PSMA1, C2CD5, CCDC106, DNAJB14, MSN, NUDT16L1, DCTPP1, GFRA3, ANAPC1, ZFC3H1, TPST2, VAPA, NOTCH2, KCNMB2, MPP3, TSEN34, MAGOH, MCM5, FAM53A, MGST2, RBPMS, NIF3L1, CLEC3B, BAZ1A, LAMP2, WSB1, GTF2H1, KIAA1143, TGIF2, HSH2D, ELK1, RAB8A, TXNRD2, KDM7A, NAAA, NUDT18, ZYG11B, CRLS1, TFDP1, KIFAP3, GRIK3, TNFSF11, MTFMT, CHSY1, DICER1, RREB1, OOEP, DDX1, PHF11, DCAF7, SYTL4, POLE4, TMEM255A, MBLAC2, HAPLN3, PRRG4, UCK2, TNPO2, PTPN6, GGA1, PARP2, MRPS15, RNF138, ABHD17B, DNAJC7, EPN2, GCOM1, LAMC2, EML3, DMPK, SMARCAL1, EVA1B, SFXN4, GSTK1, COPS8, COX6A1, ESRRA, TMEM176A, MRPL48, FAM13A, PTPN21, PTK2, WDR73, GNL2, COPA, DOCK3, TSSK3, MRPS24, RAB32, ISG20L2, GFOD1, TMEM167A, VPS37B, U2AF1, TTC32, DUSP22, ATP5F1A, CDC42EP5, PRRX2, USP14, IL5RA, PDGFRA, A4GALT, GTPBP3, BUB3, KRT23, HIP1R, PSMG1, OCLN, ASPSCR1, EXOC3, ATF4, PON2, INPP5F, AIRE, ANTKMT, TAS2R40, GAB2, PTPA, GPX1, MECP2, CHPF, CORO1B, IGSF3, ZNF226, SLC35A4, BAG3, PAFAH1B1, BUD23, UBL4A, TRIM3, AK2, BBS7, REXO2, RARS1, LANCL1, THAP1, ATP6V0D1, DDX23, NVL, DBP, CEP63, RAD51C, GIT1, SLC35E4, TMEM134, COASY, RNASEK, PLLP, TFIP11, FARP1, CD82, PSMA4, CSPP1, ZC2HC1C, ZNF845, CEP72, ANKRD39, DDR1, VPS13B, ZDHHC21, SEC24B, GUK1, MTERF1, B4GALT6, PXDN, LRRN4CL, GNL3L, EIF6, MOCS1, CD151, STK24, RAVER1, CKS1B, NUAK2, SORBS1, RGMB, ESYT1, SERTAD3, CALM3, ERI3, JMJD4, SF3B2, NSMCE2, ZNF875, S100A10, DNAH9, DRC3, KLHL28, NTN4, RXRG, MRPS23, TUBA1A, RPS2, EAPP, ADAM12, RGPD5, CHIC2, THAP12, C1QTNF5, CD55, CATSPER2, ZNF324, HSPBAP1, TNRC18, AGAP9, CPNE1, SPCS3, CISD1, CD200, DDB1, USP7, CCDC93, CIDEC, CLTA, RAMAC, ZNHIT2, SRF, NUBPL, F8A1, SSR4, LAMA1, USP33, RNF181, ARHGEF4, RBFOX2, SNRNP70, NIBAN2, SMARCC1, LEO1, TRIP11, LAIR1, AUTS2, CDC25B, ARRDC4, LYSMD2, HYOU1, CDC25C, SMAD5, RHBDD3, TRAF3IP2, CIAO2A, SEC61G, PRKAB2, ARAP3, NT5DC1, ANKRD30B, EAF1, ZNF624, OR1L4, CTR9, SYNE2, MED28, PRF1, SLC26A11, SACK1H, OLA1, PPP6R1, FHL2, PLEC, PAICS, BPTF, ZNF260, SLCO4C1, MGARP, DRG2, ZNF33A, NOL9, DYNLRB1, MRE11, TEAD3, MGAT1, GNAI2, VPS37A, C2CD2, NUPR1, OLFM4, ELP4, AQP1, VCL, TRMT6, ZNF286A, EFR3A, TNPO3, SS18, MIB2, NDST1, SNRPB, CDC42, CTNNBL1, ZMYM1, LILRB5, NEMP2, ADAM15, PACC1, MAP2K3, SMARCD1, DENR, RORA, CRAMP1, DDX56, SLX1B, RNF7, RFWD3, NUMA1, SMARCD3, TIMM22, DPYD, ZNF473, PSME3, MED24, BUD13, APBA3, PDPR, CLPTM1, MXRA7, PRKAR2B, RFNG, PRPF39, RARS2, PPARG, ZBTB12, RAB21, GADD45A, CRBN, GMNN, ZNF674, GPAM, SCARF1, BCDIN3D, CLEC1A, RECQL4, CAPN15, ZNF124, SYNE1, CDC42SE2, MAP2K1, GZMM, HAUS2, MRPL13, ZNF425, NT5C2, YME1L1, PRR15, KCNH4, COLGALT1, UFSP1, RPL38, SCML1, CSK, HPS4, DIXDC1, PANK2, ARPP19, WASF2, EGLN2, RBX1, CHD1L, MYL6, CLDND1, CCNB2, NDC1, GGT5, ZNF460, LRP5, MRPL53, TMEM101, GABBR1, LAMTOR5, CAT, BCAP31, TMEM87B, YWHAE, ACADVL, NAPB, MEST, TNS2, WDTC1, PRKCZ, H1-10, KPNA6, ZNF93, SIRT2, NAA10, ARVCF, C1D, ALG8, ANKFY1, SERINC3, ZNF341, PHOSPHO2, PRDX6, SELENON, ITGA9, ARHGEF12, GALNT16, GLIS3, FANCL, NOL6, DELE1, LDHA, SPAG7, RHBDD2, SLC3A2, CPVL, S100A2, PDCD6IP, ASB8, FBXO38, UBE2I, HSFX1, PUS3, FST, EFNB1, RRP12, AGTPBP1, TMEM179B, GLRX2, RIN2, METTL13, CDK10, ZNF786, NOP10, RFX7, PLEKHG1, AP2S1, JMJD8, PSMB5, SNIP1, ADD1, C3, TRAPPC4, TXN, EXO5, HNRNPH3, KDM2B, NOL11, EMC1, FAABTP, AHR, FANCM, ADD3, SLC36A4, ADAMTS13, GYPC, MCM3, KIFC1, ALDH5A1, NDUFA5, AP2B1, RNASEH1, WDR24, TIAL1, CYTH2, PRKCSH, PWP1, TMEM120A, FKBP1A, ZBTB40, SDHAF3, PIP4K2B, ARHGAP17, SERPINH1, CDK6, MCM8, PSMB3, PNPLA7, ZNHIT6, HCRT, RALY, DOCK9, FUT8, KCNMB4, RABAC1, EDEM3, NTRK3, SNTB2, TEAD1, PDF, ZBTB45, NIPA2, VAMP3, ABHD13, HECTD2, CHD1, COLQ, SLC16A1, PTGFRN, LGALS3, SRSF9, RAB33B, WDFY2, NDUFA3, KAT5, FBLN1, CLDN3, RNF121, ZNF266, PTP4A2, CREB1, GPRC5B, LGALS8, LPAR1, ZNF486, SIRAL2, FZD9, NOP16, ARHGEF5, DNAJC25-GNG10, AKAP9, SLC4A3, TCF12, ZNF207, BUD31, TXNDC15, KLHL29, GNAS, LMAN1, MCM9, RPS6KA4, ABCF1, C1GALT1C1, AUH, CIAPIN1, SRBD1, SKP1, TM4SF18, COPE, RHOD, ZSWIM1, AQR, MFSD1, IQCC, RICTOR, RAD51, SCYL3, MRPL43, AKR1A1, RPL7L1, FKBP2, SRY, TAF15, COP1, S100PBP, IGSF5, UPF2, FBH1, ADORA1, JTB, PCDHB5, PARP12, CAPN2, RHCE, APEH, CDC5L, DEDD, PDK2, IP6K1, NXPE3, MAPK1, EFNA5, CLPP, NCOA5, CYC1, CNPY2, CISD3, PDE4C, ATE1, SCARA3, UBR3, SRP68, HMGN2, NUP37, CLIC1, PLS3, FBXO48, PROM1, TKT, MTOR, RPS15, SLC19A2, TAF1B, LRRC1, PRMT2, RNPS1, COL20A1, ZNF222, CCDC50, TMEM150A, TRIM66, LARGE1, EIF3G, RAB34, EEF1AKMT2, DNMBP, PTRH2, CENPT, MAP4K5, ARHGAP21, RARRES2, HNRNPF, CABLES2, SNX14, EXOC1, GRIN1, MINDY1, EIF4G2, MRPS30, EEF2KMT, S1PR1, HMG20B, VDR, ANKS6, NFX1, SLC35H1, ATP6V0A1, HSPA1A, HMG20A, KIAA0319L, RPL36, TMOD3, KLF4, CAPN5, FMO2, UPK3BL1, ACTR2, PSMD2, CEP104, ANAPC11, EIF3B, URB2, TAGLN2, TMEM54, NUP93, TMCO1, KDSR, PSMA5, COPS2, RPP38, SUMO3, PTS, FERMT1, AFTPH, VIRMA, TLR1, UBE2E1, AATF, PUM1, MRPS12, ATP6V1B2, MEMO1, SLC44A1, NDUFB2, MBLAC1, PPP1R13B, USP5, CDR2, DST, KLC2, CACNA1C, FILIP1L, MRPL4, MAPK7, DPP7, DCTD, UQCRFS1, SPATA2L, GYS1, VHL, BAIAP2L1, TMBIM6, RPS3, LMAN2L, UEVLD, SSR3, ACOT9, DNAJC17, RBM4B, MYH9, SNX15, G3BP2, ATF1, PURB, ERAP2, EPM2A, SLC52A2, SLC35B4, GBA1, PRKACB, SLC38A1, TRPS1, MOB3C, GFUS, SON, CX3CR1, FAM89B, PPM1B, ZNF638, VPS4A, PRKCB, ALCAM, POU6F1, MYT1L, ARTN, B3GLCT, PLRG1, EEF1D, VPS4B, AFMID, SLITRK2, COMMD4, SUGP2, PRDX1, ZNF772, ERCC3, JADE1, UBE2Z, NCOR2, ZNF195, NUCKS1, YIPF1, NUDT12, NOL7, PUF60, PLOD3, ARID1B, OR52R1, MAX, NEK1, MRPL50, ZNF273, RAB11FIP1, ZNF512B, RPS26, ASPHD2, SYF2, FICD, DNAJB1, PDLIM4, SRSF2, GIGYF1, CTDP1, ASIC4, PLAAT2, ABCB9, CLNS1A, DIMT1, SHMT1, CANT1, HCFC1R1, RAP2C, FAM53B, SMG1, SEC11C, ATP5F1D, PAK1, PIGQ, MAL, RHOG, TOR3A, MYO18A, CALCA, ZNF677, BBS5, MDH1B, LIG1, CSE1L, RPLP0, ELOC, EML5, MLH1, RNF115, MYO1C, DOCK7, TRIB3, TRIM47, GPATCH3, SAA4, TWF2, ZNF544, PEAR1, ICA1L, HNF4G, YIF1B, ASB3, EEF1E1, RNF8, MOB3B, TALDO1, CARS1, RPL22, SDHB, TSEN15, KGD4, RO60, TXNDC11, DNAL1, AFAP1L2, UBE2E3, NAGLU, PLA2G15, TUBG1, EHBP1L1, RDH14, TMBIM4, CAMSAP2, NAXD, PLPP5, GNAQ, NRP2, AP1M1, PEF1, SRA1, N4BP2, LAMB3, TBC1D2B, LRRC37B, EPG5, KDELR2, SNAP23, CKAP5, CYP7B1, TRAM1, FCHO1, MRPL39, ATP5MG, LSM11, CHN1, SEC24A, TTC21B, WDR37, MAP3K3, CSNK1G2, COMTD1, SLC22A3, USP4, ADAM22, POLR2C, PRTFDC1, RNASE6, SRSF4, CYRIB, SAAL1, PNPLA6, ADCK5, SLC44A2, EIF5, PSMC2, HMGN3, ATP13A1, KLF6, PFDN5, RNF112, ZNF512, TPR, GGPS1, ROPN1L, EDEM2, GOLGA7, MDM4, KBTBD6, TMEM47, CEP70, BTG1, DAZAP2, ZNF607, KDM5C, ARL4C, TSGA10, ID2, RNF34, FKTN, MBP, EPB41L2, ENTPD1, SFXN3, SNRK, NAA35, OGDH, MEIS3, ARPC1A, SRPRA, CAP1, RTF1, AP1S3, PDZD2, PYCARD, SMG6, DNTTIP1, H3-3A, HNRNPAB, SLC30A5, IL1R1, CADPS, TMEM44, GTF2IRD2B, RPA1, PRCC, RPL21, ARF5, DPM3, CPB1, SNRNP40, MPV17, RAB22A, ELOB, TONSL, BRD3, DLG1, NGRN, IFT57, PLD3, UBE2L3, NAP1L4, CAMLG, GABPB2, SVBP, P4HTM, ZNHIT1, DIRAS1, AFF1, POLR2G, P2RY11, VPS28, MAPK4, PPIE, MED10, BBC3, PITPNM1, ZNF26, ARF1, DNAH6, MPHOSPH10, ZNF436, PAIP2B, ZNF223, CMKLR2, BMP2, SLC35B1, CIT, SEMA6D, PPP1R11, ANGPTL4, MCM2, LYPLA2, POLE3, FLVCR2, COX18, MACROH2A1, PRSS23, OGFR, GYG2, C1QTNF7, ATP5F1E, PABPC4, GLYR1, DDX5, COMMD3, DUSP3, PRC1, MED16, TMEM51, TARS1, TSEN54, USP8, GOT2, ERLIN1, RNH1, PTPRD, EIF1AX, NUP155, PPIH, APBB2, MTF2, ANTXR1, TRA2B, MTHFD2L, CAPZA2, SATB1, DHX33, ZHX3, AGAP2, DNAJB12, DMAC2L, CADM4, ATP2C1, STAG3, PDS5A, HELZ, SLC4A5, NDUFAB1, SIGLEC6, NELFE, SEC24C, WDR13, UQCRC1, CHST3, BRD9, TMEM14C, TMEM60, CAPS, AP3D1, NUDCD1, LRRC8A, KLHL27, GOSR2, LRRC42, MLF2, TRAF5, EXTL3, PIGY, ESRP2, ZNF358, BSCL2, GK, MRPL18, NFATC2, SGTA, FOXRED2, FLOT1, SYNGR1, ZBTB42, CRYL1, PLA2G2D, OLFM2, ZFHX3, SLC39A6, TFEC, LRRFIP2, BCL7C, SLC25A25, EZH1, INSL5, HACL2, APRT, SFT2D2, RBM12, PHF3, ZNF521, F2RL2, LILRB3, DPF2, MTHFD1L, AP2M1, CALML4, HBS1L, OR4C13, DSTN, TAOK1, SNRPA, TRIP6, ANO7, AKAP12, HNRNPLL, SRP19, ZNF160, XPO1, TMUB1, UBA5, HNRNPM, SPI1, SELENOT, SLC8A3, AIMP2, GRAMD4, RTL8A, TMEM219, PPP1R15B, RPS6KA2, GNA11, RANGRF, ZNF503, ANXA1, GMPPA, RXRB, ASB1, QRICH1, REXO1, MRPL42, RRAGC, RPS27L, UBALD2, GNAZ, GAS6, MVB12A, FBXO21, SND1, GOLGA8A, GIGYF2, STAU1, RCE1, CEBPG, NOP14, LRPPRC, SHISA5, LFNG, SRD5A2, MTDH, RFC4, PRPF3, BOC, TMEM203, ZCCHC10, INTS5, TAF1C, COX8A, FASTK, LLGL1, MMP23B, SNRNP200, ELP1, NLRP13, PDE4DIP, DDX24, PPP1R12B, RHBDD1, OR2B3, THBS3, ASH1L, STAP2, ATG4B, OSBPL5, MOB1B, CNBP, DSE, GPER1, MRPL21, NUP62, RGS2, ADRM1, SMG7, CNOT8, SKAP2, PLPBP, HEATR1, KLF13, SACK1D, CNOT12, CALM2, AFAP1, SCAF1, TPM3, USP28, HSPA8, ANXA5, CDC37L1, SMAGP, PRPF4, YIPF6, SH3TC1, ASAP1, BRD7, TGFBR2

Column: srep34081-s2.xls-ClinPNI_v_InPNI_TTest_MTC-Symbol
Caption: Supplementary Table S2
Genes (280): ARID3A, CUX2, PRR20C, KLK13, SARDH, TUFT1, SERPINB4, ATP6V1C2, CCDC107, DCD, TRPM1, NTM, SERPINA12, CSRNP1, SEZ6L2, DCT, CUL3, ATP12A, GPR183, DACT1, POSTN, SPINK5, MAPK8, WFDC12, SLC6A15, CCL27, CHRNA9, ALAS1, PRSS53, TNF, PLAUR, CNFN, FAM25C, IDE, FBXO9, FOXN1, HIGD1A, KRT74, CALD1, COXFA4, SDR16C5, LYPD5, LCE2C, LCE3D, IGFBP7, SNU13, IVL, SCGB2A2, DSG1, ALOX12B, TMSB4X, A2ML1, UGT1A1, PPID, TCIRG1, ACER1, ARRDC4, MATN3, CARD18, SBK1, KLK6, LCE2B, ACSBG1, PLA2G3, CTSV, LCE2A, PMEL, PGLYRP2, NUP98, GLTP, GLB1L3, LIPM, TMEM200B, CCDC50, COX20, KRT10, TPM1, LXN, INKA1, BNIPL, LCE1C, TAFA5, KRT34, KPRP, GRK4, SULF2, ABHD12B, NHLRC3, SCEL, IRAK3, KLF6, NRP2, DUX3, ACSL4, TEX101, CXCR4, QPCT, KCNU1, SFRP4, LCE2D, WNT3, C15orf62, PLA2G4F, PNPLA1, MSMO1, KRTAP5-2, SCIMP, TSPYL2, TYRP1, COL10A1, PYDC1, COL11A1, COPB1, WDR86, NEDD9, DSC1, PLOD2, OTUB2, DMKN, RIMS3, EPN3, OTX1, SLA, FAM25G, PKLR, KRT78, GPX8, PLEC, TRAF3IP2, RUNX2, SPRR2G, SPTSSB, SLC25A11, IL38, UNC93A, PRSS27, KRT1, TLN1, SOSTDC1, CCN2, BPIFC, IL36RN, ELOVL4, OSBPL2, ARG1, LDAF1, FN1, GRAMD1A, PLA2G4E, DHRS11, CACYBP, LRRN2, PXMP4, TGM3, CST6, SLC5A1, MLANA, VSIG8, ABL2, SLC46A2, LGALS7B, LCE1B, UGT1A7, SERPINA9, GPX2, TRAF5, COL8A1, XKRX, FBXL18, GLUL, ULK1, TGM2, GGH, HPCA, TIPE3, KIAA1755, CRNN, GRHL1, SOX21, LCE6A, TMEM79, RAB20, ACACA, SDR9C7, SLC35G1, TGM1, RDH12, FBXO45, ESM1, LHX2, ITGA5, CBS, ALOXE3, SULT2B1, PLA2G4D, SPRR4, LIPK, FLG, MYADM, CCNY, ELOVL3, SPRR2B, LGALSL, LY6G6C, SLC35E1, CYP4F3, MAF, CYP4F22, CYP4F2, PSMD5, CFI, DTX1, LCE3E, LCE4A, SPNS2, ATXN3L, KDM5C, PCSK6, SLC47A2, GEM, GPT2, C4A, ALDH1B1, CEP170, KCNK6, TINCR, TMEM154, RARB, RGS1, NLRP10, CYSRT1, MASP1, FAM167A, ASPHD2, CDA, GADD45B, MAP2, GSTA4, IRX6, NFE2, ASPRV1, KPLCE, ZNF451, HAL, GSDMA, SERPINB7, OLR1, ADAMTS1, BICDL2, MYL9, TAGLN, HES5, CEBPA, IL37, KRT79, SNX16, ABCA12, CACNA2D2, SMARCA1, SLURP1, TMPRSS11F, THEM5, ALOX15B, FAM133B, ATP13A4, SLC15A1, F2R, ALDH3B2, AFAP1, SMIM3, HOPX, FLG2, DHRS9, HAO2, CDSN, ZFPM2, TRIM13, ADAM28, CALML3, KLK8

Column: srep34081-s2.xls-ClinPNI_v_InPNI_TTest_MTC-ILMN_Gene
Caption: Supplementary Table S2
Genes (272): ATP12A, SLC35G1, IL38, COX20, PRSS53, NRP2, PLA2G4E, ALDH3B2, EPN3, ITGA5, PSMD5, KRT1, SERPINA12, FBXO9, GPX2, SPNS2, GPT2, KPRP, QPCT, CEBPA, OTUB2, SEZ6L2, RUNX2, PYDC1, TNF, TSPYL2, NHLRC3, WNT3, C4A, TINCR, KLF6, NEDD9, LCE1C, KRT78, KRT79, SFRP4, IL37, PLA2G4F, TRAF5, SLC15A1, ZFPM2, SLC6A15, HOPX, SDR9C7, HES5, GADD45B, SPINK5, DSC1, CSRNP1, ABHD12B, DSG1, IRAK3, ALOX12B, UNC93A, LGALSL, MAP2, PMEL, SPRR2B, ARG1, CNFN, COL10A1, SCEL, OTX1, CUX2, PXMP4, LCE4A, GEM, ALDH1B1, LY6G6C, ABCA12, SERPINB7, BNIPL, ALOXE3, IVL, PLA2G3, KLK13, TIPE3, HPCA, PCSK6, CEP170, CCNY, ASPHD2, RARB, LRRN2, ZNF451, ARID3A, LDAF1, LYPD5, CDSN, GLUL, MAPK8, KLK6, LIPK, LCE1B, TYRP1, AFAP1, TLN1, TEX101, SLC35E1, CUL3, ACACA, LCE2A, WDR86, MATN3, GSDMA, ARRDC4, DCT, IL36RN, LCE3D, ADAM28, GSTA4, CCL27, NUP98, CACYBP, COXFA4, KRT74, DTX1, LHX2, IGFBP7, GLB1L3, MLANA, TRPM1, KIAA1755, FAM25C, SPRR2G, KCNK6, SULT2B1, ULK1, PNPLA1, THEM5, COL8A1, TMEM79, CYP4F3, IDE, GRK4, SNX16, BICDL2, TRIM13, UGT1A7, CALD1, CHRNA9, ESM1, A2ML1, RDH12, LXN, PKLR, LCE2C, PLAUR, MYADM, NTM, FN1, LGALS7B, TGM3, KRT10, DHRS11, OSBPL2, SARDH, SBK1, WFDC12, TUFT1, SOX21, GPX8, DMKN, LCE3E, CFI, PRR20C, TMPRSS11F, MASP1, SNU13, ABL2, TGM2, FLG2, KLK8, COL11A1, MYL9, UGT1A1, KRT34, FAM25G, RIMS3, TAFA5, SLC25A11, SERPINA9, PLEC, PLA2G4D, DACT1, ACSL4, LCE2B, NLRP10, GRAMD1A, PRSS27, GPR183, MSMO1, ATP13A4, ATXN3L, TGM1, BPIFC, OLR1, CCDC107, SLC47A2, TMEM200B, TAGLN, FAM133B, ALOX15B, TPM1, SERPINB4, RGS1, LCE2D, LIPM, FBXO45, CDA, COPB1, CTSV, KRTAP5-2, SLURP1, PLOD2, GRHL1, HIGD1A, GLTP, CYP4F2, CCN2, ELOVL4, FLG, SPRR4, SCGB2A2, FBXL18, CARD18, TRAF3IP2, LCE6A, FOXN1, ACSBG1, SULF2, ATP6V1C2, SLA, CST6, CXCR4, SLC5A1, SMARCA1, VSIG8, CBS, CALML3, ACER1, NFE2, KDM5C, ALAS1, HAL, DHRS9, CACNA2D2, F2R, RAB20, DUX3, IRX6, POSTN, ADAMTS1, SDR16C5, TCIRG1, TMSB4X, ELOVL3, SOSTDC1, CCDC50, CRNN, ASPRV1, MAF, HAO2, SLC46A2, XKRX, GGH, PPID, TMEM154, KCNU1, DCD, CYP4F22, PGLYRP2
